Paper: PMC3671190
Source: Rummagene, which extracts columns of genes from supplementary tables. Genes are given as human symbols even where the study used another organism, and not in the table's order.

Column: 1472-6890-13-16.nxml--Unnamed_0
Caption: The Spearman correlation is presented in Table **6**  Spearman coefficient correlation (r, two-tailed model) for associations between IHC expression of integrins proteins and other markers (n = 114)ITGB5Valor de pITGA5ITGAVITGA6ITGA3EGFRVEGFKI67P53BCL2
Genes (9): BCL2 EGFR ITGA3 ITGA5 ITGA6 ITGAV ITGB5 TP53 VEGFA
